Source: Rummagene, which extracts columns of genes from supplementary tables. Genes are given as human symbols even where the study used another organism, and not in the table's order.

Genes (258): IL1B KCNJ13 UCP2 PTPN22 PHGDH AGT CYCS ATM TIMP3 ASIC1 AGER CTSG CXCL10 PTGER1 HSPB2 NRN1 IL17C PLA2G4A IL1RN SLC8A1 PSPN GTF2I ISYNA1 H2AX EDIL3 GOT1 RAC1 PLAT AGTR1 TAT HTRA2 TM7SF2 HLA-DPB1 HSPA1B PINK1 PRTN3 GRIK2 LMO1 IL12RB1 ANGPTL1 MAPK3 ODC1 PIK3R3 CAT CASP9 PIK3CB DSCAM CASP3 CARTPT OAZ1 CHRM1 ADAMTS1 CCNH RAMP2 EDNRB SLC33A1 SGK1 KCNK3 BBC3 MAP3K5 NOS3 TRAF1 VWF SIRT1 DLG4 RIPK3 SOD1 TBL2 CASP6 MARK2 ELN GOLT1A CCL3 POU5F1 GTF2IRD1 AKT1S1 SRR APRT HMGB1 GPX1 CXCL12 SERPINE1 FOSB KLK4 ADGRB2 CALM2 ANGPT1 NOS2 DDIT3 MAPK1 NFE2L2 KAT5 ADM TNFRSF12A ALDH2 JUND STAT3 RELA MT-ND5 DYNLL1 JUN TGFBR2 PIK3CA ICAM1 VEGFA ADD3 HSPA4 GOLT1B PROZ IL16 ASCC1 MMP9 SHH RB1 HSPA1A TRPM7 PIK3CD HBEGF SERPINB6 MAP2K7 F2 SLC1A2 SFTPD CYBB CTLA4 MBL2 REST IGF1 PAWR AQP4 F2R CEBPB BCL2 CEACAM1 PLG TLR4 MAPK14 CX3CL1 SELP CNR2 DECR1 DIABLO NUP214 TLX2 CIRBP TNFRSF1B GFAP CCL2 PIK3CG CBS KDR NTF3 CALM1 MT-ND4 BDNF MT-ND6 ACE SOD2 IL1A NAMPT NDRG4 ADIPOQ NOTCH3 MSC PARP1 SERPINI1 CD40 CCR4 PTGS2 EMP1 SEMA6A APP HIF1A BACE1 CALM3 SETD2 MBP CCL4 KIDINS220 ABCC8 REN ZBTB7C IL10RB TNF CD14 NFKBIA GRN LIMK1 SEMA3A BAZ1B TP53 MAP2K1 IL21 NFKB1 APOE RFC2 VDR CLIP2 ROS1 IL6 MTHFR ITGAL PGF NPPA F2RL3 MPO EGR1 STC1 CCL11 NGB F5 MT-CO2 MT-CO3 IL17A DBP GPNMB HSPB3 MT-ND1 RPL13A SELE MT-CO1 NPAS4 NRP1 SP1 HSPB1 EBP DENND11 PLAU IL10 PLSCR1 JAK2 HSPA12B IL18 NR3C2 RIPK1 FOS ALB GABPA ZRANB3 KCNK2 MAP3K11 IL22 CAPN1 TNFRSF1A JUNB PPARG RNF146 IL17RA CSF2 ABO KCNA3 SCNN1G SCNN1B EPO CREB1 YWHAZ ARHGEF7 HSPA2
Column: Supplementary_Data2.xlsx-Cerebral_Ischemia-Table_SII_Target_genes_associated_with_cerebral_ischemia
Caption: associated with cerebral ischemia were retrieved from the TTD and DisGeNET version 6.0 databases (**Table SII**)  Target genes associated with cerebral ischemia

Genes (486): RBX1 INS SLCO1B1 GOT1 MAP1LC3A DIO2 XDH NME1 UBE3A CLCN3 CD44 SLC2A4 LBP TFAM TLR4 GSTA2 CXCL8 MMP2 BIRC2 ATP8B1 EEIG1 CREB1 FOSB HEY1 APOE PRKCB LEP GABRA1 NFKBIA XIAP CLDN11 PRDX2 ADRA1A GFAP CYP1B1 FOS CHRM3 BBC3 PLN VCAM1 HBB ALB RPS7 IFI35 HMGB1 NR1H4 INSR ADRB2 MYC ITGAM EGR1 PTGS2 CASP3 RXRA TNFAIP3 NFKB1 ACAT1 NOX4 CEBPG PTPN1 CD74 POU5F1 ALOX5 FN1 GPX1 BID PIK3CG HES1 PRSS1 CHEK1 TNFSF10 MMP9 CCNG1 SELE RUNX2 DLK1 VEGFA CD40LG CXCL10 KCNMA1 UGT1A3 MAPT IGF1 KLK3 UGT2B7 ATF2 TLR7 PRDX1 STAT1 IL10 TOP1 ERBB2 CYP1A1 KL UGT1A1 ACAD9 AR CSF2 GABRA5 MAOA MYD88 IGF2 BGLAP ABCB11 FABP4 UGT1A7 FASLG COL2A1 CYP2E1 PARP1 CYP3A5 MMP13 APP CCND3 PNPO FAS MAPK1 NFAT5 GLI1 CEBPB SMAD2 RPL31 MT2A CASP7 COL1A1 RELA NPC1L1 CYP1A2 TP53 IL4 CA2 ADRA2A ALAD IL32 GRIA2 ACTA2 NFE2L2 IL3 HAVCR1 ERN1 RPA3 ASB9 GABRA6 SESN2 CYCS TP73 EGR2 ACHE CFLAR EPO B3GALT5 PDGFRB NR3C2 GABRA3 POMC GADD45B MDM2 KNG1 IRS1 TIMP1 ARHGAP26 ABCG2 NCOA2 IL6 AGER CTNNB1 CDKN1C SOD1 IFNB1 TGFB1 SLC2A3 BMP4 GREB1 ATF4 F10 ACE EDN1 KMT2A CYP2C19 ANK3 TGFA PLAT HSPA1A TOLLIP CCL5 NR1I2 PON2 GPAT3 CXCL2 ASAH1 GFRA1 CYP3A4 TAGLN2 CHRNA7 MAOB GSTP1 PRKCD CCKAR CCNB1 IFNG BCS1L H2AX HMGCR ADH1C BAX ABCC2 SLC16A1 NR0B2 PON1 CHRM1 NQO1 IL12B COL10A1 MET RB1 PRKACA CHUK SREBF1 APOB IL13 ABCA1 ALDH3B1 NANOG CD14 CDK1 SIRT1 PRIMA1 GJA1 CDKN2C MTOR UGT1A10 PSCA UTRN CDKN1A KLF5 MCM6 SMAD3 PGAM1 P2RX4 CDK2 TNFSF11 BMP2 JUNB SP1 RAD9A VDR ALDH4A1 MYBPC2 CAV1 DPP4 EGFR FOXO1 HBEGF ESR2 STRA8 PTK2 RORA AIP RORC CCND1 ICAM1 TRPV1 LTA4H PDCD4 PPARG FBP1 CCL2 CASP4 VAV3 PTGS1 SOD2 CDH1 PPARA BCO2 XBP1 LAMB2 SPP1 NLRP3 ABHD14B HMOX1 ADH5 SCN5A FASN ATP2A2 JAK2 CDCA8 GPR35 HSF1 CRP CCNE1 EIF2S1 ATM TK1 KLF2 SLC5A1 IL1B NOTCH1 LASP1 DUOX1 AHR FSHR ASB1 CDKN1B HEY2 NOS3 ABCC1 PPARD NCOA3 ITGB3 TM2D3 GSTA1 FLT1 RPL36 STIP1 SLCO2B1 TXNIP SFN IGF1R HIF1AN CLEC4E MMP1 STAT2 CAT HGF HIF1A NFKBIB PECAM1 CFTR RPS14 BCL2 SPRY1 BCL2A1 NR0B1 TYR TNF GCLM CALCR ARNT SOX9 NAT1 SLC22A2 CDH2 TP63 NOS2 CDKN2D IRX4 PLK1 TBXAS1 ZBTB16 DHRS4 NR1D1 SKP1 GSR BIRC5 ERP29 KRT1 ANK2 TSLP NR1I3 IRF3 SKP2 APOA1 CYP26A1 PCNA MPO OLR1 CEBPA CDK4 PGR MAPK3 MCM5 ABCB1 RIPK1 COL1A2 DDIT3 BAG3 SLC2A1 LPIN1 DGAT1 CD40 HSP90AB1 GPT RPS27 TP53I3 UGT2B15 ESR1 PKM EGF ABCC4 DNMT3L CCNA2 PMAIP1 IL5 IL27 CHEK2 HSD11B2 PLAU ADRA1B RBP4 SLC22A6 CXCL9 ABCG5 ABCG8 FGF2 IL17A CASP8 CASP1 BRINP3 BCO1 TNFRSF11A GABARAP UGT1A9 ADIPOQ SREBF2 MCL1 BAG4 JUND TBK1 APPBP2 CCL3 ADH1A TNFRSF10B ITGA2B BLVRB ADRA2B CD36 MUC5AC GSTM2 CYP2D6 TOP2B TFRC PRKAA1 UGT1A8 AKT1 S100B SLC6A2 MDM4 GABRA2 ANKRD1 ELK1 RXRG MAPK9 LDLR ALOX12 CCN5 SLC6A3 UCP3 CENPE BAG5 EP300 BAD HOXA5 NCF1 JUN CALM1 ADH1B RPS6KB1 AFP TUBB3 CHRM2 PYCARD AEBP1 MAPK10 CYP2B6 MAPK8 SLCO1B3 CDK7 RPL18A SERPINE1 PPARGC1A GSTM1 STAT3 CYP2C9 BCL2L1 ALOX15 LYZ PRKCA AGT TFF1 CASP9 PNP GCLC HSPA5 GSK3B PTGES PEBP1
Column: Supplementary_Data1.xlsx-compound-target-Unnamed_2
Caption: of 507 genes and compounds related to BYHWD were obtained from the TCMSP database (**Table SI**)  Target genes and compounds associated with Buyang Huanwu Decoction

Genes (487): UGT2B15 CA2 GPX1 NFKBIB FASN PDCD4 CDK7 PPARD MAP1LC3A CLEC4E MUC5AC NCOA3 NANOG BCL2L1 MAOB VAV3 ALOX5 IGF1R DHRS4 KL PLK1 RXRA HSP90AB1 HGF NR1H4 UGT1A1 CASP3 CDK1 PON1 GABRA5 ADRB2 EIF2S1 CYP3A4 CYP3A5 XIAP NCOA2 GABRA2 BCS1L SLC22A6 NR1I2 CLDN11 ANK2 INS ELK1 STAT2 JUNB TM2D3 NR1I3 JAK2 CYP1B1 GREB1 ANKRD1 GCLM PLAU PRKACA TUBB3 MCM5 ACAD9 FASLG VDR LTA4H LBP HES1 XBP1 COL10A1 NR0B2 CALM1 NFAT5 BAG5 CLCN3 BMP4 SLCO1B3 OLR1 CASP8 GOT1 SELE CXCL8 INSR PTGES TK1 HIF1A NLRP3 SKP1 SFN UGT1A7 HBB DDIT3 RUNX2 JUND IL1B LEP HEY1 JUN SOD1 HSD11B2 FN1 ALOX15 PRKCD TOP1 GSTM1 AR NCF1 PYCARD HMGCR CEBPB GSTA1 CYCS AEBP1 FOS PNP CHEK2 RBP4 ABCA1 CDH2 EP300 TSLP SOX9 GSK3B PLN ANK3 FBP1 CYP2C19 ASB9 CD40LG CHUK PGR MYBPC2 FLT1 IL27 ABHD14B POMC ADH1A ITGB3 PRDX1 SPP1 TAGLN2 UGT1A9 PSCA CASP7 KMT2A CDKN1B IL6 PRIMA1 CHRNA7 CCND1 IL13 TOLLIP LDLR LPIN1 COL1A1 MPO CALCR CHRM1 MYC CCKAR PDE3A TP73 CASP1 APPBP2 CDH1 AIP SLC6A2 RBX1 KLK3 IRX4 ACE ABCB1 RORA SLC6A3 PON2 CFTR IL17A FOXO1 NFKB1 BCL2A1 CD36 DNMT3L PLAT ITGAM CHEK1 TLR4 PTGS2 ATP2A2 IFI35 CCNE1 AGER SCN5A MCM6 IL12B CSF2 MAPK1 RPS6KB1 MMP13 MCL1 CEBPA TP63 GSTA2 SREBF1 UCP3 SLC2A1 EGF ADIPOQ GJA1 CHRM3 AHR TBXAS1 SP1 ZBTB16 NOTCH1 B3GALT5 RPL31 ABCG2 POU5F1 TFF1 TP53 CXCL9 TNFAIP3 SLC5A1 MTOR GSTM2 NR1D1 ATP8B1 APOB BIRC2 SKP2 ATF4 ADRA1A HSPA1A TFAM NR3C1 HEY2 APP SLC22A2 MMP9 TNFSF11 GFAP DLK1 BAG4 PGAM1 CAT SLCO1B1 CRP BLVRB CXCL2 ERBB2 GPT CTNNB1 CYP2C9 IRF3 CCNG1 BCO1 ITGA2B NOS3 ALDH4A1 CYP1A1 IL5 CHRM2 BBC3 SESN2 IFNB1 BRINP3 TBK1 RPS14 TIMP1 ALAD CYP2E1 GABRA6 NME1 ATF2 CXCL10 BMP2 TOP2B TNFSF10 MT2A XDH RIPK1 GLI1 RELA SLC16A1 ARHGAP26 NQO1 MMP2 MAPK10 UGT1A3 PRKCB CDKN1A CD44 SIRT1 GPR35 IL10 EEIG1 TFRC TYR UGT1A8 COL1A2 EGR2 PPARG UGT2B7 HBEGF NPC1L1 UGT1A10 FGF2 CDKN2D MAPK9 DPP4 PRSS1 PDGFRB BAX STAT3 GADD45B IGF2 PCNA SOD2 AFP DUOX1 ADH1C HMOX1 CYP2D6 RPS27 CCL5 MAPK3 CDK4 CCL2 ESR1 NR3C2 PNPO ALOX12 BAD STRA8 CASP4 ACAT1 CCND3 MDM2 GCLC HSF1 ACHE CDCA8 IFNG PRKAA1 CD40 SLCO2B1 PTK2 TP53I3 IL4 GABARAP TXNIP LASP1 CASP9 CENPE ABCB11 GSR ATM TLR7 APOA1 STIP1 NFKBIA APOE ABCC2 CCNB1 BID VCAM1 PTGS1 CCN5 CAV1 RPS7 HOXA5 LYZ MDM4 ALB BGLAP EGR1 PECAM1 ABCC1 DIO2 GSTP1 MYD88 P2RX4 MAOA RXRG IRS1 HSPA5 ABCG5 SMAD2 PIK3CG F10 ASAH1 BCL2 IGF1 ESR2 GPAT3 GABRA3 BIRC5 ADH5 HAS2 RAD9A RORC PEBP1 KRT1 MMP1 FOSB MET TNFRSF11A NFE2L2 LAMB2 VEGFA CREB1 ABCG8 CYP26A1 GABRA1 CD14 SREBF2 RB1 TRPM5 AGT CDK2 ACTA2 KLF2 MAPK8 COL2A1 PMAIP1 CDKN2C DGAT1 FABP4 NR0B1 PKM NOS2 SPRY1 PRDX2 PPARGC1A CD74 EPO NAT1 RPL36 TGFB1 ERP29 SERPINE1 KLF5 CCL3 HMGB1 CYP1A2 ARNT TNFRSF10B ERN1 KCNMA1 HAVCR1 RPA3 ASB1 MAPT GFRA1 PARP1 FSHR STAT1 PTPN1 ALDH3B1 NOX4 IL32 SMAD3 PPARA SLC2A4 ADRA2A TNF BCO2 CYP2B6 ADRA2B CFLAR ABCC4 PRKCA IL3 KNG1 UTRN CCNA2 BAG3 SLC2A3 EGFR UBE3A AKT1 EDN1 RPL18A FAS ADRA1B GRIA2 S100B TGFA CEBPG CDKN1C H2AX ICAM1
Column: Supplementary_Data1.xlsx-compound-target-Unnamed_3
Caption: of 507 genes and compounds related to BYHWD were obtained from the TCMSP database (**Table SI**)  Target genes and compounds associated with Buyang Huanwu Decoction

Paper: PMC8353622
